Paper: PMC2657362
Gene lists read by software from the paper's tables and supplementary files (Rummagene). Names were converted to human gene symbols, whatever the organism studied; row order is not kept.

Column: v1.xml-Table_I-Locus
Genes (7): HLA-DMA, TAPBP, ACSBG1, FOXG1, BRD2, TAP1, TAP2
